Paper: PMC12264562
Source: Rummagene, which extracts columns of genes from supplementary tables. Genes are given as human symbols even where the study used another organism, and not in the table's order.

Column: mmc1.pdf-1-DCTN5
Genes (54): CENPE, DCTN6, DYNC1H1, DYNC1I1, DYNC1I2, DYNC1LI1, DYNC1LI2, DYNLL1, DYNLL2, DYNLRB1, DYNLRB2, DYNLT1, DYNLT3, KIF11, KIF12, KIF13A, KIF13B, KIF14, KIF15, KIF16B, KIF17, KIF18A, KIF18B, KIF19, KIF1A, KIF1B, KIF1C, KIF20A, KIF20B, KIF21A, KIF21B, KIF22, KIF23, KIF24, KIF25, KIF26A, KIF26B, KIF27, KIF2A, KIF2B, KIF2C, KIF3A, KIF3B, KIF3C, KIF4A, KIF4B, KIF5A, KIF5B, KIF5C, KIF6, KLC1, KLC2, KLC3, KLC4

Column: mmc1.pdf-2-KIF7
Genes (13): GAPDH, GPI, HK1, KIF9, KIFC1, KIFC2, KIFC3, NMNAT2, PGAM1, PGK1, PKM, STARD9, TPI1
